Gene lists read by software from the paper's tables and supplementary files (Rummagene). Names were converted to human gene symbols, whatever the organism studied; row order is not kept.

Genes (5): GATA1 GP9 ITGA2B PF4 TGFB1
Column: 10-1055-a-2661-6472.nxml-Table_4-Unnamed_0

Paper: PMC12371662
